Paper: PMC7305993
Source: Rummagene, which extracts columns of genes from supplementary tables. Genes are given as human symbols even where the study used another organism, and not in the table's order.

Column: v1.xml-Table_1-A
Genes (23): ADK, P2RY12, NT5E, ADORA2B, P2RX4, P2RX6, P2RY14, P2RX5, ADORA1, P2RY13, ADORA3, SLC29A1, P2RY1, P2RX1, P2RY2, P2RX7, P2RY6, ENPP1, P2RX3, P2RY4, P2RX2, ENTPD1, ADORA2A
